Paper: PMC11324426
Gene lists read by software from the paper's tables and supplementary files (Rummagene). Names were converted to human gene symbols, whatever the organism studied; row order is not kept.

Column: pore-30-1611813.nxml-TABLE_4-Tumour_types
Genes (18): BLM RET BRCA1 KIT CDH1 BRCA2 RAD51C ERCC2 APC RAD50 BARD1 RAD51B PALB2 PMS2 MSH6 FANCI ATM CHEK2

Column: pore-30-1611813.nxml-TABLE_5-Gene_name
Genes (15): BRCA1 ATM MUTYH BLM BARD1 CDH1 MSH6 POLE FANCI RAD51C PALB2 ERCC3 ERCC2 CHEK2 BRCA2

Column: DataSheet1.docx-2-Unnamed_0
Genes (17): FANCI CDH1 ERCC2 RAD51B BARD1 BLM PMS2 APC ERCC3 PTCH1 POLE FANCD2 KIT MUTYH EPCAM RAD50 RET
